Paper: PMC6109294 (part 1 of 4)
Gene lists read by software from the paper's tables and supplementary files (Rummagene). Names were converted to human gene symbols, whatever the organism studied; row order is not kept.

Column: 13045_2018_650_MOESM1_ESM.xlsx-ST11_KEGG_genesets-Unnamed_1
Caption: fly food at 25 °C. All fly lines used are listed in Additional file **1**  Table S1. Fly stocks used in the present study. Table S2 Primers used for cloning and real-time PCR. Table S3 Differential gene analysis. Comparison using the sensitized + UAS-RNAi Not3 105990v as target. Table S4 Differential gene analysis. Comparison using the sensitized + UAS-RNAi Not3 37547v as target. Table S5 Differential gene analysis. Comparison using the sensitized + UAS-RNAi Not3 37545v as target. Table S6 Differential gene analysis. Comparison using the sensitized + Not3 P-element as target. Table S7 List of core differential genes in all 4 comparisons. Table S8 Pathway analyses derived from the gene eye tumor signature, results from a FlyMine analysis. Table S9. Differential genes in Actinomycin D experiments on JURKAT cells. Table S10 Differential genes in Actinomycin D experiments on CCRF-CEM cells. Table S11 Description of the KEGG gene sets. Table S12 KEGG analyses on JURKAT cells. Table S13 KEGG analyses on CCRF-CEM cells. (XLSX 14974 kb)
Genes (119): GGT7 GP1BA ATG4A ACO1 ATP6V1G1 CASP9 PLA2G15 GRM5 CSNK1A1L MLH3 IDH3B UQCR10 METTL6 DSE PTGFR TBPL2 SRPRA SLC27A5 MTHFD2 CDC16 PATJ CHST2 AFDN NCAM2 LNPEP UGT1A10 MBOAT2 GGPS1 ST6GALNAC4 SLC25A10 F2 GCK SRM PLCB2 NPAS2 CASP10 UNC5B PIK3R5 STX12 CYP46A1 F2R SOS2 CA5A ENPP3 TSC2 EFTUD2 STAT3 SOAT1 HES5 HLA-DRB4 LSM5 SRD5A3 GLUD2 CALM2 HRAS ALG13 HS3ST3A1 SULT1E1 XRCC4 ADCY9 AACS CARS2 CXCL10 CD80 NMNAT1 ZAP70 MNAT1 GAL3ST1 FCGR1A ENGASE DNA2 MNX1 TAS2R60 ABCA7 POLR2G AOX1 RPE EPHX2 NT5C2 CPT1A PEMT CDH5 ALDH1A3 PPCS B3GNT4 GALNT4 JUN CACNA2D1 CSNK2B HLA-DOA PDHB CYP2E1 ENPP2 RPE65 ACP4 NEIL2 A4GALT ACOT4 MAOB CYP2F1 TFDP1 RPL35 CCL26 ACSS2 TRIP6 ALAS1 CNDP1 RAD54L JMJD7-PLA2G4B XDH HS3ST5 PAX8 E2F1 HHIP AMD1 PIGP QDPR SUV39H2 MPI

Column: 13045_2018_650_MOESM1_ESM.xlsx-ST11_KEGG_genesets-Unnamed_2
Genes (137): SGPP2 MEF2C UQCR10 ZAP70 HPSE RPL23 PCK2 PTGFR SRM TAF1L DOLPP1 LSS ADCY8 GFPT2 FZD1 COX10 CPT1C GART LSM5 KLHL13 GRM5 PMM2 POLD1 AASDHPPT TNFRSF13C GLUD2 ST6GALNAC3 XRCC3 STAT4 CDC7 MAX NDUFA5 JAM3 TNFSF13 TNF ATP6V1G1 MPG PDHB ALDH3B1 SPHK1 CD80 E2F1 IMMP1L ADCY6 CALD1 PSMD11 NOG MAOA FRS2 TNFSF10 HLA-DOB HLA-DRB5 POLR2H CSNK2A1 DLST GCK RAF1 SFN MRE11 HLA-DOA PLA2G15 PER3 GLYCTK UGT1A8 RPIA CASP8 EGR1 ENPP3 ABCG4 XDH CALM2 AP3B2 PDSS1 GALK1 TECR SOS2 B3GNT2 ECHS1 GGT1 DARS2 GALNT15 SLC27A5 GP1BB HRAS GRM4 PAFAH1B1 HHIP PLCB1 MAOB COL6A2 GLB1 LRP5 PLA2G6 CA5B CYP3A5 EXT2 BRK1 CD4 NAE1 GPAM DTX3 POLE4 PAPSS1 PIGW F2R ACE2 CASP9 VARS2 CSAD CYP2E1 NT5C2 CD86 PLXNB2 AHCY MPHOSPH6 EPN3 ULK3 CHUK STAT3 TUBA1A B3GALT5 KIR2DL1 STX2 NEUROG3 B3GALT6 AKR1C4 CALM1 SLC27A4 PLCB2 PTGER2 NOTCH4 ALPP ALDH1B1 ALAS2 IGF1 CACNB1 POLR2G

Column: 13045_2018_650_MOESM1_ESM.xlsx-ST11_KEGG_genesets-Unnamed_3
Genes (153): CSNK2A2 MALT1 TYMS GALNTL5 STAT3 ITGAL ACADS ERCC4 ELK1 NOTCH3 ADCY9 CD86 PIP4K2B NOTCH4 ALDH3B2 KLRC3 CHUK ENPP3 SOS2 ENPP1 HLA-DOB PTCH2 ADI1 ABCD1 SMUG1 CYP3A5 PMM1 OR11H4 CD80 RPE PIGM TAF2 PLA2G2E GSTP1 PDIA4 POLL CALM2 MANBA MAOA POLR2H HLA-DOA IARS2 NR3C2 STAT1 AFDN HGF RPS6KA6 REN PRKCB ME3 ADCY8 ALDH1B1 ALDH9A1 CA6 COXFA4 PPP3R2 CAT EXT1 ST3GAL6 PGK2 MTREX AKR1C4 GLA TFG IDO2 PANK3 CASP8 HPSE2 APC2 TNFRSF13C RPL3 RYR1 GGT5 BECN1 CYP2J2 SORBS1 ATP6V1G1 PPARGC1A FGF9 UGT1A10 SULT1A4 HPD LRP6 PLCB2 IFNA5 GCK NDUFA5 CXCL10 CDC45 MLH1 CCDC6 GPD1 GGA1 CHPF VAMP5 PTGER1 SQLE GLUD2 FN1 VWF BAAT PER2 BUD23 EPO LIPG ELK4 DYNLL2 SF3A1 LTA POLE3 IQSEC1 SFN TNF ECHS1 B3GNT2 PRKCA MAPK8 ALOX5 ABAT INPP1 RPN1 ALPG RAF1 COL6A3 UGT1A7 PCK2 GLB1 TYR HLA-DRB5 RAD51B RARS1 PTPN11 HMGCS2 PGM2 GLYCTK BST1 COX8A PLPP3 PSMD12 DLST POLR2E ST6GALNAC6 H2BC26 PAK3 GFPT2 MTHFD2 UGT2B28 CALM1 AGXT2 NCAM1 E2F1 PIAS3 CDH3

Column: 13045_2018_650_MOESM1_ESM.xlsx-ST11_KEGG_genesets-Unnamed_4
Genes (145): FBP2 CYP3A4 PTGER4 SLC11A1 CA12 CACNB2 KLRD1 GALK1 MAOB MTOR WASF2 TSC2 PTGER1 ALDH1B1 HLA-DOA AHCY CHST1 POLD2 GRHPR HSD3B2 GGT1 EBP KRT18 ADCY8 CCL3L1 PGK1 RPL3L WAS POLR2E UPB1 AOX1 B4GALNT1 NBN GLS2 CYP7B1 POLE3 FUT9 GDF7 PLA2G10 ALG14 GALC FTCD ZBTB16 NLGN3 GOSR2 B4GALT1 CD86 STAT2 TAF4 ADCY9 KNG1 POLR2F PATL1 TNF ANPEP GSTT2 IGF1 NOTCH2 FZD4 ACADL GALNT6 HNRNPA1L2 DYNC1LI2 GP1BB AMY2B OR52W1 MAN2B1 EGFR SRP9 GPD1L PPARGC1A ADCY6 CSNK1D RAF1 PPP3R2 IL9R NDUFA5 TAB3 POLM ALDH9A1 HHEX ELOVL5 CASP7 PRKCA ALAS2 AFDN PDHA1 GAS1 SEPHS1 CREB3L1 TFG NDST3 PRIM1 CSNK2A3 PTPN11 DHFR ELK1 PLCB1 ENAH IKBKG IDI2 UBA6 ENPP1 ACP6 GADD45B ACADS PIGN IFNA4 ALDH3A2 PRKCB IQSEC3 CA2 HGF ABCC12 ENPP3 GALE XYLT1 CPS1 CS CYP4A11 CHUK ACADSB PPCDC IPMK GLB1 STAT1 PGLS COXFA4 DGKZ UQCR10 DTX3L LPCAT1 PPP3CC EPHX1 CALM1 UGT1A6 BIRC5 SULT1A3 UGT1A7 CALM2 HLA-DOB XRCC1 CD28 MVK IFNA5

Column: 13045_2018_650_MOESM1_ESM.xlsx-ST11_KEGG_genesets-Unnamed_5
Genes (154): FZD6 GGT1 PARVA GSTT1 ALDH3A2 LAMA1 PPP3CC AASDH PDPK1 CHSY3 CA4 SNAI2 RFC1 CYP2J2 B3GNT5 EXOSC4 PIGS CMA1 ALDH1L1 PFKM CXCL1 PPT1 GSTP1 RPL31 EGFR PTPN11 ARG1 VAMP2 KLRC1 HLA-DRB3 MAN1B1 RAF1 SF3B2 BST1 GAD1 XYLT1 MAFA RPS6KA6 PAPSS2 TLR9 APC2 GUSB GLS2 CA7 NOTCH1 HLA-DOB WAS HGF RFK UBE2L6 TRIM25 DGKE CYP4A11 GBA1 STAT1 PDHA1 POLR2E DBF4 SFRP2 SNAP29 UQCR10 CDH4 ST3GAL2 SRP14 VARS2 GALNT5 CALCRL GGH CAT IFNA2 NPY F2R CHUK PRPS2 FGB B4GALT1 JUND AOC2 CYP51A1 ADCY8 EIF4B AKR1C4 CCL3L1 ENPP1 CD28 ADCY6 PSMD13 TNFSF12 IL2RG CALM1 CYP3A5 FZD1 SGMS2 CACNB3 PDHB COXFA4 OR5AU1 PTGER3 NOL6 AGXT2 PRKCA PPP3R2 ACADSB LPGAT1 GLB1 UGT2B28 HADHA GRK3 PLA2G3 POLR2F UGT1A6 TAF7L UGT1A8 TXK COL5A2 IFNA4 ABAT POLR1C PRIM2 CDKN2A ABCA1 ALDH2 PLA2G6 PLA2G2A POLE4 DNMT1 PDHA2 RAD52 YBX3 CD33 HMGCS1 ERCC3 HES1 CS PPP3R1 ELOVL6 NCOA4 PLCB1 PIAS3 MAP2K4 WNT3A NOTCH3 MACROH2A1 FGF8 CRY1 DIAPH1 ALDH1B1 GALE INHBB PRKCB MAOA IGF1 CYP3A4 PLCD1

Column: 13045_2018_650_MOESM1_ESM.xlsx-ST11_KEGG_genesets-Unnamed_6
Genes (162): JMJD7-PLA2G4B CACNB4 ALDH1B1 PTGIR PRKCA IL3 ARG2 RHOA GRK2 HGF SFRP1 PPP3CC HSD17B4 PLAT TNFRSF8 PTCH2 LARS1 GMDS ST6GALNAC5 PRPF19 NUDT19 HMGB1 PPA2 RPS6KA6 POLD4 RAF1 KLRC2 PDHA1 FUT9 TYR ITGAL RRP7A ZIC2 GSTT2 IFNA5 POLR2F HYAL3 CACNB3 GLUD2 TNF MAOA PLA2G4A LEF1 BIRC5 HAO1 PRKX PRKCB GSTZ1 GADD45B METTL6 MFSD8 SEPHS2 PMM2 SHC1 BHLHE41 IGF1R ENPP6 RPL4 PRKAR2B FZD4 ACP3 CXCL1 GALNT16 CHST11 ANAPC1 CD80 NDUFS7 RARB SEC61B GMPS H3Y2 DGKD POLR2I BIRC3 NDUFA5 XYLT2 TAP2 RIPK2 IGF1 CALM1 SDS MSH2 MAFA SOCS1 CDK1 COX7C FBP2 B3GNT7 PPP2R2D FGF7 CTSA MALT1 PGM2 RFXAP PIGF GGT1 PLCB3 GCH1 POLR1D HLA-DRB3 KRAS STX7 DHCR7 FN1 CCL2 FXYD4 PSMB11 VNN2 AANAT RDH8 GRK3 NNT ELK1 DCTN6 PCK1 TAS2R42 NOTCH2 GBGT1 BAAT GBA1 ACADL TAF1 GAD1 CLDN1 YARS2 ALG3 ADCY9 RARA IFNA2 COL6A1 SSH2 BTC GPAM EIF4E HSD3B1 SLC12A2 ARHGEF6 CCL3 UGT1A7 ACADM PPP3R1 MTHFS NOTCH1 TYK2 PAK4 PNPT1 ERCC6 ALDH2 NHEJ1 MVK AKR1B10 ADCY7 INHBC HPD RAD51D PPP3R2 NEU4 ABAT VAV1 ACOT2 UGT2B28 CALCRL

Column: 13045_2018_650_MOESM1_ESM.xlsx-ST11_KEGG_genesets-Unnamed_7
Genes (162): DPM2 IL21R GP9 NGEF FPGS EP300 STAT1 GSTT1 XRCC2 TAS1R2 B4GALT1 RFXAP CARD11 ADCY6 TAF9B CTSG POLR2J CYP27B1 RARB B3GAT1 PIAS3 PRKCA WASF1 FZD7 MT-CYB TNN KRAS SLC33A1 UPP2 ALAD PAK2 OR2M2 GLS2 EXOSC2 SERPIND1 ALS2 RFC4 PGM2 MMP2 TAP2 SNRNP27 WARS1 PML FLAD1 WNT9B PLCB4 PDHA1 CACNB3 AOC2 ACAT2 CD80 CTSZ DGKH ACADM PSMA1 FN1 CA2 NLGN1 SEC63 FUT7 CD86 CALM1 COMP MDH2 ABCA6 NEU2 COMT SULT1A1 AOX1 GNS TNF MAP2K4 CYP3A4 ATP5MF BAD TACR3 RRM2B IFNA4 TP73 GABARAPL1 EHHADH TNFSF10 RPL5 PPP1R14A METTL2B ADRB3 HERC1 SEC61B ST3GAL1 SCP2 LARS2 PDHA2 FCER1G SHC1 GADD45B APOA2 GLUD1 MTFMT GOT2 STX6 IFNA5 RHOA LEF1 EIF4EBP1 ERCC5 PPP3CC PRKCB ALDH3A1 RRAS2 MAGI2 SPHK2 GAD2 ADSS2 PLA2G3 IGF1 H2AC1 YOD1 SLC2A4 CHST14 PLA2G5 LIG4 GNB4 PTGER3 CYP2C18 EGF LALBA GALNTL6 PAX6 ST3GAL2 POLE3 PFKFB4 UGT1A5 MBOAT2 TRDMT1 C6 ADCY5 CCL5 VNN1 BHLHE40 PMVK ADCY9 FZD6 PPP3R1 PFKM HGD LPCAT4 MAP3K20 ENPP1 MYD88 TUBB4A RFC3 WDR43 CREB3L4 LAMA1 ITGAM ALDH2 PPARGC1A CREBBP CACNG1 CTNNB1 UXS1 DHRS3

Column: 13045_2018_650_MOESM1_ESM.xlsx-ST11_KEGG_genesets-Unnamed_8
Genes (162): H2AC7 HEMK1 AMT TNF PRKAG2 MGAT5 ACAT2 DNMT3A CACNB4 LEF1 MBL2 ERBB2 PLCB3 POLE3 MDM2 FMN2 FGF6 FUT6 MAP3K5 CRYL1 SPR TAS1R1 CREBBP GSTZ1 METTL6 POLD4 GLS B3GAT1 PLA2G12B VANGL1 TUBB4B PTGIR AQP4 SH2D1B AARS1 WARS1 GTF2A1L ELOVL2 HYAL4 ITGA11 NDUFS7 MBOAT1 POLR3D THOP1 ACADM SLK IFNA2 HNRNPA3 NR1D1 RFC5 NEU1 INHBA UGT1A5 BUD23 IFNA4 CDKN1A FZD7 PANK1 MIOX XIAP SPDYA CD86 ATP2A1 PLA2G2E RFX5 BIRC3 RCHY1 NAGPA SEMA4C MT-CO2 PLA2G4B CCL11 SH2D2A JMJD7-PLA2G4B CCL4 FZD8 VWF UTP4 PFKM CYP1A2 TNFSF10 SLC2A2 AKR1D1 CTBP2 STX1A SMS SRPRB JUP FXYD2 PGM2 XDH YOD1 COXFA4 TUBA1A TAP1 RFC2 ADSL PLA2G3 FN1 TYR MDH1 CD38 ADRB2 PALS1 GALNT13 RPL32 GSTP1 SULT2B1 CD36 HES1 WNT9A CALM1 CCL3 SKIC2 GGT6 MBOAT7 FUT2 SLC2A1 HPRT1 CCL2 PRKCA RAD51 GATM UGDH ATG12 BAD MTOR CCL5 PPP3R1 DHCR24 ALDH1B1 NEU2 ACAT1 CD28 STMN1 ITGA4 PLOD2 IGF1 PEX16 RICTOR UGT1A6 AKR1C3 B4GALT3 CPS1 CYP2C18 PLA2G4E AOC2 MSH6 PMM1 ITGA9 NDST1 ST3GAL5 GTF2H5 ITGAM VARS1 OR2M7 PIGQ FEN1 PPP3R2 PFKL PSMD4 ALDH2

Column: 13045_2018_650_MOESM1_ESM.xlsx-ST11_KEGG_genesets-Unnamed_9
Genes (167): PIGH SUOX GK TJP2 UGDH FADS2 FDPS IFNA1 CALM1 ABL1 MT-CYB CCS THBS4 TYMS TJP3 MAP2K4 POLR1D MBD4 SLC2A1 CCND1 ABCA5 FCER1G NOD1 ALPL HAL ADCY6 GSTT2 GLUD1 DNTT ALDH3A1 MGAM MDH1 C5 PRKX RPA1 BHLHA15 PLCB4 CDA SEMA4A LRP2 FBP1 PPP3R2 BLM CCL2 RPS10 ST3GAL1 MSH3 MTMR6 NOTCH1 TRPM5 PAK4 CYP3A4 ELK1 STX11 ALOX15 HAO2 UTP15 PFKL ADH1B RPN2 ACAT2 TUBB3 CPOX DNMT3B ALDH2 TYMP CYP4A11 TALDO1 ADRB3 CDO1 PLOD1 HSD17B7 POLR2I MIOX ITGA9 MTOR CD8A GLCE PGD PLA2G6 RAF1 SRP19 MTHFD2L PLPP3 ROCK1 ST3GAL2 IDO1 NT5M KLRD1 CRY2 IGF1 CACNG1 XRN2 ATP5PO POLD4 FARSA JMJD7-PLA2G4B LDHC HYAL1 FUT1 CYP2C18 CREB3L1 HSPG2 ZMAT3 POMP BCAT1 PPP3R1 ASL PANK4 GRK3 ACOX2 EPX IFNA2 EPN2 INS RPS6KA5 EIF4G3 CHSY1 SOCS5 ITGA4 TNF CD28 HSD17B10 RRAS2 IFNA5 IFNG CD34 PLA2G4B MAP2K2 BAD CA3 PRKCG SIPA1 GCNT3 FUT5 F3 PPP3CC AMDHD2 CTBP1 PIKFYVE PRKCA PTGIS PML SDS TPI1 PLA2G3 OR2T33 BIRC3 HLA-G H2AC25 ALDH1B1 FADS1 MTMR7 AGT GGT6 OXTR FUCA1 LSM6 CACNG8 TSHR TNFSF8 STON1 LEF1 IGF2R CHAT FGF5 PDHA2

Column: 13045_2018_650_MOESM1_ESM.xlsx-ST11_KEGG_genesets-Unnamed_10
Genes (168): MGAM POLD4 ITGAL CYP2D6 XRCC5 GALNT10 ACAT1 PGP RHOA ADH1C F5 KLRC1 CKMT1A UGDH GNPDA2 TMLHE CYP7A1 PPP3R2 SMC1B IL23A CSNK1G1 GLS PPP3R1 PLA2G10 ATG12 ARSG HYAL2 PLXNC1 ACTN4 AOC3 ABCB8 PDSS2 AGTR1 HARS1 PSMD6 ALDH7A1 MTOR HK2 ROCK1 PTS IGFBP3 OR4F5 FADS2 APOA1 ASIC2 B4GALT2 PTK2 TNF TSHB HERC2 FZD9 PLA2G2F CCL4 GSTT1 HEATR1 MAPK9 MS4A2 ERBB2 ACSS1 IL1B IGF1 MYD88 CD36 ADAM17 CEBPA VASP MCEE NADSYN1 TNN COMT MT-CO1 PLA2G4E RIPK1 SOCS2 MAP3K5 LCMT2 CA4 RPS6KA6 PLCB4 INPP5A EME1 CALM1 KDELR3 TPI1 TXNRD1 UPB1 BPNT1 RYR2 GRK2 PDGFD UGT2A1 MTMR6 TBP GUSB SRP54 STAMBP OGG1 HEXB HIBCH HSD3B7 IFNA1 IFNA4 ATP6V0A1 BCAT2 PLA2G6 ERCC2 ICOS CREBBP STX16 POLA1 TNFSF13 GSTO1 GYS1 CACNG1 RPL34 CSNK1E PGF USP39 CAT STT3A ALOX12B HAGH LDHC DHFR ADRB2 POLR3K MSMO1 POLR2J TKT CD274 XIAP HNF1B IGF1R ST3GAL1 FZD1 HNMT FUCA2 EXOSC5 SPHK1 FAR2 NEU1 FCER1G MYH13 ETV7 CHST11 VEGFA NRG1 PIGO CHPT1 HS3ST3B1 MAP2K2 LPCAT1 DGAT2 BLVRA H2AC8 SCNN1G FUT4 IFNG ACAT2 NUMB CD8B PRKCB EIF2AK3 TNFSF9 RAB11A BRAF SLC38A3 ADO

Column: 13045_2018_650_MOESM1_ESM.xlsx-ST11_KEGG_genesets-Unnamed_11
Genes (171): VAV1 UNG RRM2B ASL INPP5B NAGA ADIPOR2 FZD4 PTPN6 FBP1 POLR3GL PHPT1 P4HA2 HEXB FUT3 HNF4G ADH4 ADRB1 CHST13 IL4I1 CYP11A1 PAK2 MMP2 SEC61G AOC3 TOMM40L ICAM1 PLCB4 JMJD7-PLA2G4B SCNN1B MAP3K20 PPP3R2 BAD CHPF2 EHMT2 LEF1 FN1 MYL7 ATG4B CYP4F2 CDK1 ANAPC1 SERPINA1 RPA1 SHMT1 FXYD2 AGA RPA3 COX8C PER1 ST6GALNAC1 ARAF MAP2K2 PAPSS1 TBKBP1 GYS2 ATP6V0A1 ABAT JUP LBP PMVK ACER2 IARS1 POLR3K ICA1 RFC4 UGT2B28 ALDH2 WNT2B IGF1R PPP3CC GNMT IFNA2 MLH1 POLE3 MGAT3 IMPDH1 GP5 IFNA1 PSMD7 AKT1 DDX42 TCF7L1 RAD50 CYP27A1 CCL5 HK1 ULK1 MTHFD1L PLA2G2E RYR2 ROCK1 FCGR1A HK2 PIWIL3 PAH ACOX3 PIGG ADH1B FCER1A PDCD1LG2 GTF2A1 AGPS POLR2J PMS2 ADCY7 DPYS CD28 MAPK9 ELOC FH CTTN FDFT1 ACAT2 RPS11 TAP1 SARS2 B4GALT4 CRHR1 TNFSF13B WNT3A HS2ST1 NKX3-1 ACE GUSB CCL3 AKR1C3 HRH4 CYP7A1 CLCA4 CTF1 MS4A2 PML FADS2 PRPF19 DGKZ GK2 ALPI MAPK10 GMDS OXCT1 BRAF PSEN2 SPAM1 PRDX5 SKIC3 MAP3K1 GSTA5 DYNLL1 CREB3 VAMP1 GLS2 DDC COMP UGT2A1 ABCA10 WDR75 ITGA3 ACADVL FCGR2C CREBBP SOD1 NME6 P2RX4 SOCS3 NUDT12 PTDSS1 ATP1A1 PDE1A HADHA ATP6V1G2

Column: 13045_2018_650_MOESM1_ESM.xlsx-ST11_KEGG_genesets-Unnamed_12
Genes (167): ACHE CCL27 NKX6-1 MAP3K3 FADD ROCK1 UGCG PLAUR MECOM VAMP3 SULT1A2 UTP18 RAD51 ADCY5 MTHFD1 FUT2 THBS4 PRKCG ETV6 SLC27A1 IGF1R ACY3 ACAT2 RPS12 HK2 NOD1 CLOCK MGST2 SHC4 RFC4 PRKAA2 ST8SIA1 TNF CTSW FCGR1A ITGA9 CHST15 PPP3CC ADSS2 AMACR ATP2A3 MTHFD1L SDHD RARS2 PRKAG2 TGFA FGF3 CACNA1A CXADR HMGCL TACR3 ATP6V0B HSPA5 NCBP1 SMS DVL3 GOT1 ACTN1 EPB41L3 ANAPC1 HGSNAT ACOX3 ICOS VEGFC TAF4 PAPSS2 CHST4 BLVRB STIP1 TNFSF14 DHDDS ANAPC10 NT5C1B IMPDH2 EHHADH SC5D POLR1D ADRA2C ATP6V1G2 HK1 CCL4 GSTZ1 GRIN1 GRM1 PLA2G6 IL4I1 H2AC21 JUP AIM2 GTF2B PIGZ AGTR2 INPP4A INPP5A EIF4EBP1 SCNN1A MT-CO3 ACAT1 RAC2 ITGA2B UXS1 ALDH9A1 IFNA1 ALDH6A1 LMNA INS UGT1A9 AKT2 SPDYC MTMR1 HLA-C ACAA2 IRAG1 MAP2K1 CYP2C18 POLD3 POLR1B BRAF PECR XRCC6 RHEB HADH ADH5 INPP5D GLA TKTL2 GLUD1 PRKCD BUD23 SHMT1 PSEN1 MAPK10 LSM6 PSMA5 ABLIM3 ARHGEF7 HLA-DMB HS6ST2 ITGA4 DAD1 ABCD4 ADH1B IFNG CETN2 GLUL RPS6KA6 ELOB PFKFB3 PRKCA ADGRB1 IKBKB GADD45G STAM CACNG8 FZD8 WNT11 GALNT9 MAN2C1 PTK2 DCTN2 OR52K1 AKR1C3 FMO4 COASY APC2 MTOR RIPK1

Column: 13045_2018_650_MOESM1_ESM.xlsx-ST11_KEGG_genesets-Unnamed_13
Genes (168): PLA2G10 ITGA3 HHIP IL15RA ID1 HNF1A MTHFD1 MYL7 F7 PCNA JMJD7-PLA2G4B MAP3K8 AQP3 PRKAA1 GALNT7 GALNS PRF1 ERBB2 FZD9 IGF1R GNPNAT1 KMT5A P2RX5 PPP3R1 PLA2G2C PPP3R2 ACP1 UBE2S PLA2G2E LGMN PAFAH1B3 MAP2K1 MAP2K2 TNF PSMD8 INPPL1 PTCRA SCD HLA-B SIKE1 ALDH3A2 CRH MYH13 WNT9B GPT HK2 ADH1C GP9 LIPA PGF HSD11B2 FZD6 RAC3 PHYH CHST12 GRIN2A ACSL6 FCER1A CARD6 DGKE ACAA2 PRKCD NARS1 TLR6 CACNG6 PDPK1 TRMT11 OGDH HAO2 POLR2K POLD3 ARPC4 FUT1 RFC5 B3GALT4 ATP6V0B ST3GAL3 PLCB3 DCXR CA8 RPL36AL ADRB1 PTGES2 KDELR2 CYP2C18 BMAL1 BNIP1 RNASEH2B ACAT1 PRDX6 SNAI1 PIWIL2 BRAF PTK2 ATP1B2 FGF4 GCAT MGAT2 HLA-DMB MAN2B2 BDH1 CES2 TUBB2A BAD WDR36 CX3CR1 ABCA3 UGT1A5 RYR2 DPYD PGD HK3 PNPT1 IL21R SF3B1 ATM INPP5D LIG1 ITGAL GTF2A2 ATP5PO VEGFB LDHB H3C14 MYH14 PLA2G3 SCD5 OR52I1 IKBKB EXOSC3 IMMP2L MVD LMNA CKB DGAT2 ATP1A3 NT5C3A TP73 B3GAT3 MAP3K4 KIR2DL2 CLTCL1 PDGFRB UNG NRF1 SPRY4 GPAA1 B3GALNT1 B4GALT7 DEGS2 NLN ALDH1A3 FCSK IL4I1 PAK4 LAP3 PRPS2 DAPP1 ALDH2 COL4A6 PRKDC PIP5K1A GSTP1 CYP7A1 WNT10B ACSS1 ALDH7A1 ITPR3

Column: 13045_2018_650_MOESM1_ESM.xlsx-ST11_KEGG_genesets-Unnamed_14
Genes (161): GSTZ1 IDUA PPP3CC CHST7 AGK RAC2 FOXA3 IKBKB MAPK11 SULT1E1 IL7R TACR1 PTPRN2 RRAS2 HADHA DIAPH1 PSME3 ROBO1 OR51D1 ABL1 MARS2 STX3 SNW1 CYP8B1 CREB3L1 SMC1B ACP2 ADSL UGT1A9 ENPEP PHGDH AFMID AMPH PIM2 RPS13 UROS ATR RXRB IGF1R POLR2K CACNG6 HGS ANAPC1 MAGOH IFNA17 TBL3 ATP2A2 PLA2G2E MGST1 HEXA NOS3 IFNA1 SERPINB5 MAP2K2 HLA-DMA PTK2 SCD SEC61A2 NEIL1 TAT MAP3K4 DCTN2 FGF1 KIR2DL3 HIF1A ATP6V1G3 SLC4A4 NEU3 CREB3 CCL5 MTR HMGCR CD14 NANS CEL COMP DDO CCL13 NCF4 FZD7 ADH1A ARSA HSPA1A MAP2K1 HLA-DMB UBE2O GALT GABARAPL2 RAD50 DVL2 PFKFB2 PLAU EXOSC1 PSMA4 MYD88 COX5B LGMN NMRK1 PDPK1 KITLG H2AC19 UCKL1 DGKZ CA14 DCLRE1C ADH1C ABCB11 GFPT1 PLA2G6 BRAF GRM1 INPP5B MAP2K4 RPA1 SDHB FUT8 ATP6V0B POLR2J2 WASL PANK2 HK1 CACNA1B PLA2G10 ENOPH1 HS3ST1 RPA2 METTL2B KCNJ1 VAV2 HADH POMC PLA2G2D ALG12 ALOX15B TAF11 PRKCE ACADM IHH HLA-C ADH4 LDHB ST8SIA5 IL15 ILK PIGU ADH1B RBKS SYNJ2 ID2 MAP3K7 IL22 RFC5 LDHC PLCB4 ERBB2 ITGA9 MT-CO2 LARS2 PGF GCNT4 NRCAM

Column: 13045_2018_650_MOESM1_ESM.xlsx-ST11_KEGG_genesets-Unnamed_15
Genes (167): MAPK9 ADA HEXB HK1 GLUD1 HSD11B1 HLA-C IL9 ITPR3 ACSM1 ADRB3 VPS37C ALOX15 PIP4K2B FGD3 HNF4A RAD23B WDR3 CYP39A1 NT5C1A PDPK1 POLE2 NME6 MMP9 RPS6KB1 MGST3 MAP2K2 UPB1 PTPN6 BCAT1 ATP1B3 COL4A1 CTSS CDC40 JAK1 HLA-DMA UGT2B11 DHODH CACNG7 SETMAR TM7SF2 IDH3A FADD HCCS RPL35A GRIN2B EIF4EBP1 CHST6 IGF1 ICOSLG NOS2 CXCL8 PLA2G2A COX4I1 ALDH3B1 ABCD3 BHMT INS ITGA2B C9 CCL4 HLA-B SLIT2 ATP2A2 HYI JMJD7-PLA2G4B ATP1A2 UGDH HS3ST3B1 ATIC TUSC3 CYP2S1 DOCK2 PLA2G10 NDUFS7 WASF2 ACSL6 RXRB APH1A ADCY3 DDC PCNA UST DGKD MDM2 TKFC UCP1 LY96 BCO1 VAMP2 RPRM GPT2 MTMR1 SENP2 OGDH ANAPC7 DMGDH TAS2R5 DHDH B3GALT6 HEXA PSMA3 GBA3 MCEE LDHD IBSP ECHS1 RPA3 OR2J2 PIK3C3 ATP6V1G3 IKBKB WNT9A ITGA11 MAP2K1 MYH1 CASP1 SCLY ADH5 RAC2 MLH1 TGFA FZD1 CXCR2 PPP3CC SPHK1 FGF2 MAP3K8 OXA1L RIPK1 GALNT11 CREB3L1 ADCY5 ETNK1 ACP5 PLA2G4B EDC4 HACD1 MT-CO1 GCNT2 IDI1 IFNG AKT1 G6PC2 WNT9B CREBBP PIWIL1 TAF12 HADHB POLR2L FARSB PLA2G3 NRAS ALDH7A1 CPA3 BRCA2 MIF SMO RXRG ADRA2A CCL11 ALDOA PGAP1 ITGAM UBE2M RPA1 F10

Column: 13045_2018_650_MOESM1_ESM.xlsx-ST11_KEGG_genesets-Unnamed_16
Genes (162): OR8I2 GLA SEC11A RDH10 RBL2 BCAT2 ITGA4 CHST13 NKX2-2 RXRA BAD CNOT3 POLR3H POLD3 CFLAR PIP5K1B PLCD3 PPP3R1 GLS PAFAH2 PARP4 RB1 ALDOC EXOC7 MAPK9 ABCA2 MAN1C1 ADH1C FGF21 ANAPC11 ROBO2 MAPK10 GRB2 UGT2A1 INS SF3B3 ATP6AP1 ARPC5 MAP2K1 HLA-C CD34 NCF2 RAC3 CXCL8 CCL13 PLA2G4B LEF1 ALDH3B2 TAF5L AGPS UGT2B11 BAX UBE2Q2 FZD8 FZD3 NOS1 SGPL1 RYR2 RBX1 SHC4 AHCYL1 AP4S1 CHP2 PLA2G12A PTK2 UTP6 PGF ALDH9A1 ATP1A4 NDUFS7 MSH6 DBI OGDH PPM1D MVB12B AKT2 MYH14 LY96 MTHFR GOT2 IRAK4 ADH7 PLA2G4A WNT10A CGA MAS1 MTMR2 CCL8 QPRT POLR1D DDO SGSH WNT9A HMGCL HADHB ADRA2B PIGT CCND1 AARS2 B3GNT3 HSD17B2 CD40LG HADHA AKT1 HLA-F HLA-B NSDHL HAGHL CACNG7 RPA4 SDHC AGPAT3 BRAF RPTOR GSTO1 HK3 F9 RPS6KB2 MAP3K8 GCNT1 TPMT HS3ST2 CTSG PDPK1 RPA2 IFNA21 STX10 KAT2A ADCY4 GSTA3 CH25H GUSB CTTN ACO2 PFKFB1 ACAA1 MT-CYB CD36 INPP4A HK2 HLA-A CYB5R3 COL4A2 GRID2 HEXA PSMA2 GRM1 CREB3 CA9 DGKE SOD1 ATP2A3 TGFA MT-ATP6 ALDH7A1 FCGR1A RPL37A SHMT2 FZD4 TPH1 JMJD7-PLA2G4B RAC2

Column: 13045_2018_650_MOESM1_ESM.xlsx-ST11_KEGG_genesets-Unnamed_17
Genes (156): ALDH3A2 SRR RNASEH1 HLA-C CARD8 MYL6B IDH2 HLA-DPA1 ATP1B1 PRKCG MME TREH CDO1 GNAT3 INS GSTP1 RPA3 GGT7 PLA2G2A PIKFYVE PLA2G6 HSD17B3 AWAT2 ANAPC5 CYP26A1 MAP2K1 GOT2 CACNA1A TAF13 HADHA WNT4 PPARG ITGA3 RIPK1 CD276 SPCS1 PIGK SOAT2 TPM2 ALDOB ABCC2 ITGB2 SOD1 AKR1B10 MAPK10 ADAM17 P2RX1 SRSF9 ACSS1 IL4I1 ATP1B2 POLR1E COX8C DBH ABL1 ARPC4 HS6ST1 YARS1 CREB1 NAMPT DPM2 IL17RB CD40 GUSB B3GALT5 MAP3K1 CDK1 CSGALNACT2 RPA4 BID ADH4 ADSS1 CLDN20 CACNG8 GSTM1 ATG5 TACR2 PSMF1 SHMT2 IL12B AOC3 PLXNA1 PRKCQ PTGS2 NAT1 ADH1A HLA-DMB CXCR1 DVL1 MAP3K7 DBT DDB2 BAD MAPK9 RPS15 HLA-B HLA-E ITGA5 ANAPC7 SPDYC CD19 ACOX1 ALDH9A1 PARVG ERBB2 PARP3 AKT2 SPIRE2 PRKACA GALNT8 MYL12A UGT2B10 CNOT2 PLA2G2F LAMP2 HLA-G PIP4K2B LEF1 UCHL1 CREBBP GFPT1 PNPT1 UGP2 HEXB VAMP7 RXRG NEU3 PTPRJ NR1H3 BAX FLCN IFNA6 PLA2G2E MT-CYB ITGA4 OR2D2 CA1 H3Y1 GANC GRIN2C CHAD CCL7 MYH15 RAB5B TGFB1 CYP4A22 TFPI CYP3A43 DGKD AKT1 BRAF NRAS ONECUT1 PWP2 POLR2L CUL1

Column: 13045_2018_650_MOESM1_ESM.xlsx-ST11_KEGG_genesets-Unnamed_18
Genes (158): LCT CCL7 NEUROD1 SHC4 AKT1 HLA-DMA NARS2 KIT DDC CXCL8 POLR3H MT-CYB OR2D3 AGPAT4 GPX7 GNG13 PLA2G5 ICOS ACIN1 CES5A PDGFRB FCER2 PPP3R1 MYL7 H6PD TP53 ABO GLS RUFY1 GGT5 PCCB MT-ATP8 DPM1 ARRB2 PLA2G2E TG CCL3L3 NAGLU B3GAT2 PCYT1A JAK3 JMJD7-PLA2G4B ADH6 GSTA5 PECAM1 IL12B RAC3 FCSK MAPK9 RFNG DPYS ROCK1 IDH1 CYP21A2 NRG3 IMPA1 MAPK10 ACOT1 BID SMPD4 PRKACB SOD2 AKT3 CPEB1 ACSL6 SEC11C RXRB INPPL1 NOS2 POLR2K ALDH3A2 AKT2 NRAS ARPC5 ATP6AP1 CCL11 F8 BACE2 CFTR GP5 BBOX1 GLUL ICOSLG MMP2 PLA2G4A MAP2K1 PLA2G10 MDM2 CD40 CACNG6 TUBA1B BAD SNAP47 AMY1A PLA2G6 RBL1 WNT2B MDM4 PDGFD APIP POLD3 HLA-B PPP1R12A MT-CO3 UGT2B7 WASL ANAPC5 NT5C IFNG HLA-A NEDD4L ABCC11 MAPK11 UGT2B11 HLA-DMB INS XRN1 NME1-NME2 FPGT AVPR2 CREBBP IL1B PARP2 MPHOSPH10 PIGY ADH5 ATP1B3 PLA2G4E HADHA ECHS1 AICDA ACY3 TPM2 HS3ST3A1 CSNK1G3 LDHB RNASEH2C POLR2J3 GPR35 ITGA2B UBE4A RB1 FTMT GZMB GTF2IRD1 RAD51C ULK1 ABL1 FZD6 RPA3 XYLB PGAM2 PSAT1 H4C9 GALNT14 PLA2G2F RPL37 ADH7

Column: 13045_2018_650_MOESM1_ESM.xlsx-ST11_KEGG_genesets-Unnamed_19
Genes (154): NANP MAPK9 MGST2 TPM1 ADRB2 HSD17B1 RBPJ NOS3 AKT2 MYC RXRA POLR1A ME1 NDST2 ATP1A4 NCF4 F11R CD14 PRKACG UGT1A9 ACOT7 RAC2 MAP2K1 FCGR3B MEFV P4HA1 HIF1A ARPC4 ALDH9A1 PDE11A SPCS2 POLA2 TUBB4A BRCA1 MAT2B GYPA COX5B PLA2G5 SGMS1 DGKH AKR1B1 IMPA2 VAV1 HEMK1 ROCK1 GOT1 ABCC6 RPL38 IL2 IFNA7 INS CYP2C9 CREB3 EDNRA MYH1 IRAK4 IMP3 RPS6KA2 ALDH6A1 SHH HLA-DMB HEXA MMP1 AKT3 CASP3 SEC22B CADM3 LMNA POLD3 OR4K13 CRB3 MAPK10 VTN RXRG THRB BAX HLA-DMA NMNAT3 PIK3R4 MAP2K2 VAV2 GALK2 PARN DPYD PLXNA2 ADH5 CACNA1A FBXO43 GAD1 PLA2G1B MAPK14 ITGA3 MRE11 ARPC1B ACYP2 CCR9 ACO1 MCM4 ITGA7 HIBCH CSGALNACT1 KLKB1 AMT CCL8 JAK2 PLA2G12B AFMID UGT2B10 WNT11 TAS2R3 RET METTL2B PRKCG MAPK3 ADH6 COL4A4 RAB5A PSME4 PTK2 FZD9 PIGL AMY1B PLA2G10 B3GNT6 GANAB GRB2 LAPTM5 BHMT ATP5PD GSTO1 ATP5PO NFAT5 TXNL4A B4GALT3 KHK TAF9 CYP2A13 RPA2 POLB RB1 UGT2B4 MPV17L AASS HLA-DPB1 SMAP2 GRIN2D FZD7 HK3 GSTA4 FLT3 ID4 BTK PDGFRB CGA

Column: 13045_2018_650_MOESM1_ESM.xlsx-ST11_KEGG_genesets-Unnamed_20
Genes (156): PLA2G4B ERBB4 NOS2 IL13 PTPRN ADH1B MAP3K14 HAL AWAT2 MAT1A VAV2 GNA12 RPL14 MAP2K2 MYL7 PNLIPRP2 NRAS ETS1 UPRT G6PC1 CXCL8 HLA-G PRICKLE1 B4GALT2 PIGV ATG7 PLXNB3 EHHADH ARRB1 ATP6V1F CDC14B HK1 AP1S3 BLNK FOXA2 PSME3 PRKCG ADRB1 MLYCD TCERG1 MT-CO2 AXIN1 ACER3 PGAM1 AKT1 CYB5R1 RXRB THRA INPP5D LEF1 PIP5K1A ACLY PCNA ATP2A2 ATP1B2 ABCC3 JMJD7-PLA2G4B CHST3 NCF2 IMP4 BRAF AKR1B1 MGST1 C1GALT1 GAD1 CD22 C1D HMGCL IL1B GRIN1 SH2B1 BID MAPK9 AKT2 CD40LG TPM1 SEC62 RASSF1 WNT1 PNP GLDC ACOX1 SMC1A CD14 NDST4 EDN1 RPS6KA3 SMAD3 MMP1 CREB3L3 WNT10B CR2 LDHAL6B CYP19A1 POLR3C RPA2 OR4K2 DTX1 THBS4 COX4I1 MMAB MAPK11 TAS2R9 LCMT2 MDM2 GPX6 CCL7 IDS FCGR3B ATP1B1 THPO ADH1A MAPK12 PLA2G12B AKT3 CHP2 PLA2G6 FBP1 UGT2A3 FCGR2A POLR2K PTK2 AMY1C ME1 IKBKB POLD3 ISG15 BRCA2 MAP2K3 APEX1 ITGA4 NDUFA2 ALG1 IFNA17 HLA-A CYP1A1 VAMP4 FZD8 GAD2 CLDN20 PRPS1L1 VASP SHC4 PLA2G2A IFNA8 TAF10 RAC3 ERBB2 ACSL6 CACNG7 IL1A ECHS1 IARS2 ARPC3 SPI1 POLE2

Column: 13045_2018_650_MOESM1_ESM.xlsx-ST11_KEGG_genesets-Unnamed_21
Genes (154): U2AF2 ETS2 HLA-DMA IFNA17 ACYP1 PTH2R UBE2K MAPK3 KARS1 PLA2G4B PLA2G4A HSPA1L MAP2K2 IFNA21 HADHA P2RX3 HSPA5 NFAT5 MAPK13 FPGT NRAS NSF SSBP1 IVD PLXNB1 FMO1 TAT MT-CO1 MASP1 ATP2A2 OR2AK2 IKBKB ALDH9A1 POLL LCMT1 CLTCL1 ERO1A BRAF AKT3 CREBBP ARNT2 NFKB1 ST3GAL4 ABCC9 DMD SPCS3 TCOF1 ADH1A PAPOLA MDH2 SHC4 RXRG GALNT18 PNLIPRP1 GNA11 UROC1 GK RAD23A MAPK11 TAS1R3 TUBB4B STAT5B HS6ST3 CYP1A2 HAO1 MAP2K1 RB1 CYP26C1 GTF2H2 MCM3 FECH FLT1 AMY2A UGT1A4 PRKAG3 ITGA2B CTSK IFNA10 NMNAT2 ARPC5 CXCR4 HSD17B12 ARSB PIGB ASNS AXIN2 RAET1E CTBP2 LEF1 BAX CYP17A1 GRIN2A TIAM1 CERK ALDH7A1 POLR2B HLA-DPA1 GOT2 UGT2B7 TNFRSF17 UGP2 ALDH1A3 ITGA5 PLA2G2E C8A MTMR2 ITGA4 PLA2G2F SMO MAPK9 RPS6KB1 PIK3R3 POLR2L VAMP8 ADH1B CANT1 TP53AIP1 GSTA5 CD19 GSTM4 PTGS2 DLD CSNK1D PRPS1 ICOS RPS6KA5 PAX4 CHST12 PTPRF WNT10B ALDH3A2 HLA-DQA1 ATP6V0A4 CHPT1 ATP1B3 PIP5K1B POLD1 CD72 ATP5PO IL1R2 VCAM1 MAPK10 SYNJ2 TPR MGAT4A AKT1 RPS15A KRAS NDUFA3 PCCA REC8 SMC1A AQP1 ARPC1B

Column: 13045_2018_650_MOESM1_ESM.xlsx-ST11_KEGG_genesets-Unnamed_22
Genes (150): AGXT NRAS ULBP3 TUBB3 ATP1A4 COX8C ITGA3 GRIN2B PGM1 HSPA1B HLA-DQA2 TNFSF11 FLT4 HACD2 MT-CO2 PNLIP GK2 CXCL14 ISYNA1 POLD2 POLD1 ARPC3 DUSP16 NT5E WASF1 B4GALT7 TGFA PIGX PYGB PTH1R MGST2 RAB23 IFNA13 ATP1B4 SEMA3G SMPD2 GALNT12 HMOX1 MAP3K1 MAPK13 AKT1 PDX1 PCNA PLA2G7 MBOAT1 NFKBIB IFNA6 ADH1C ATP6V0A4 LAP3 RPA4 IL7R ITGA7 GNA11 MCM6 NOS1 PLA2G10 UGT2B11 SEC61A1 MAPK10 BCKDHB AKT3 HSD17B4 HLA-F PIP4K2B MYH15 CBS PLA2G2A CYP2C19 ALDH7A1 ALDOC HSD11B2 SIGLEC1 YKT6 MDM2 JAK1 WARS2 IFNA21 PLA2G5 ACSM3 TAS2R1 ABCG2 AHCYL1 RAG2 IKBKB RBM17 DTX2 HEXB PRNP POLR3A CASP3 UGT2B4 RBL2 ADRB1 HK2 GGCT DCTN5 FBL PSMB10 SPIRE1 ALDH9A1 ALG10B AK1 TRMT11 PLA2G2C STAT5A CYP1B1 AP4B1 UGT1A1 MLST8 FMO2 UBE2D4 FAU B3GAT3 ALDH3A2 CACNA1D GAMT ITGB1 MAPK11 C9 CDC14A NFKB1 DDX6 FZD9 CA13 H3-4 NDUFA1 CYP11B2 B4GALT4 STAM EMD ROCK1 NME4 AXIN1 MAPK12 DLD SMS CD40 GNA13 BRAF AKT2 ATP12A SCIN PTK2 CYP3A7 DERA MAPK3 OR4N5 RXRA CCL25

Column: 13045_2018_650_MOESM1_ESM.xlsx-ST11_KEGG_genesets-Unnamed_23
Genes (149): RPA4 SPP1 SOS1 AP3B1 GAD2 RXRA PSMB9 ALDH3B1 TACR1 ENPP7 AXIN2 EXO1 PLA2G2F KCNB1 CTBP1 BTRC CYP2C8 MAPK11 LDHAL6B TPO IFNA7 MAML1 B3GAT2 ST3GAL3 MUS81 ALDH7A1 GSTM3 MME MAP2K2 MTAP AVP AGMAT UGT2B17 ADH4 DCP1A ITPR3 SRP72 TNFRSF17 ITGB1 HSPA2 MGST3 CTH ITGA5 HLA-DQB1 KMT5B AHCYL2 IL12B ASMT BAX WNT4 MSH6 CRAT POLD2 IL23A NRAS BRAF MT-ATP6 TP53I3 GLUL SLC9A3 IFNA6 IAPP ABCC4 C9 ERBB2 MYL12A APOA5 AKT3 ITGA4 ATP6V0A2 CASP6 ACTN4 GALNT2 MMP9 ARPC1B MAP2K1 EDNRB IFNA14 G6PD GRB2 AKT2 CACNA1E MDH1 PSPH AKT1 PRKX POLR3G HSD11B1 PLA2G2D A2M ATP1B1 PRPF38B UGT1A1 ACAD8 ITGA2B DGAT1 PTGS2 ALDH3A2 TARS3 CD79A PYGB HK3 MDM2 PRKCG HEXA RAC3 NME1 NFKBIA OR2L3 UGT2A3 UBOX5 PYGM RB1 VAV1 MAPK13 PLA2G6 HMOX2 INPP5J TCF7 CSNK1A1 TAF7 MAP3K7 CHP2 CADM1 MCM5 NME1-NME2 AKR1B1 PIGA SNAP23 SMAD4 NADK RAG1 NFKBIB SCIN NOP56 IL12A STT3B TNFRSF1B FCGR3A CYP11B1 PAK6 RPSA RAC2 C7 PRSS3 MGST1 HLA-E RAPGEF1 MT-CO1
